Paper: PMC8851282 (part 1 of 2)
Gene lists read by software from the paper's tables and supplementary files (Rummagene). Names were converted to human gene symbols, whatever the organism studied; row order is not kept.

Column: mmc2.xlsx-doxo_full-Gene_name
Caption: Table S3. FAPs – List of differentially expressed genes from either p16 or p21 expressing clusters after applying following filters p value of <0.05, average logFC <= -0.25 or >=0.25, and upregulated in Doxo vs. PBS and concurrently downregulated in Doxo+ABT vs. Doxo
Genes (744): ABCA8, ABLIM1, ACTA2, ACTB, ADAM33, ADAMTS1, ADD3, AEBP1, AHNAK2, AKAP13, ALDH1A3, ALDH2, ALDOA, ALPL, ANGPTL1, ANGPTL7, ANXA2, ANXA3, ANXA6, ANXA8, ANXA8L1, AP3S1, APLP2, APOD, APOE, ARF6, ARHGAP20, ARHGDIA, ARID5B, ARIH1, ARL1, ARL4A, ASPN, ATF5, ATP2A2, ATP2B1, ATP5MC2, ATP6V1A, ATP6V1E1, ATP6V1H, AUP1, AXL, AZIN1, B2M, B3GNT9, B4GALT5, BACC1, BAZ1A, BCL10, BCL7C, BGN, BICD2, BMP2, BMP4, BRD2, BST2, BTG1, BTG2, C1QTNF2, C1QTNF3, C1QTNF6, C2, C3, C4A, C4B, C5orf15, C6orf62, C6orf89, CADM3, CALHM5, CALM1, CAMK2D, CAMK2N1, CAV1, CCDC3, CCDC34, CCL11, CCL13, CCL2, CCL7, CCN1, CCN2, CCND2, CCND3, CCNG2, CCNL1, CCT3, CCT5, CD151, CD248, CD34, CD44, CDK4, CDKN1A, CDKN1C, CDKN2A, CEBPB, CFH, CGGBP1, CHAD, CHCHD2, CHIC2, CHMP5, CHODL, CHST12, CIAO2B, CILP, CILP2, CITED2, CKB, CKS2, CLDN10, CLIC4, CLTC, CLU, CMTM7, CNN2, CNTFR, COL14A1, COL18A1, COL1A1, COL1A2, COL3A1, COL4A5, COL5A1, COL5A2, COL5A3, COL6A1, COL6A2, COMP, COQ10B, CORO1B, CORO1C, COX14, COX20, COXFA4L2, CP, CPED1, CPXM1, CREB3L2, CRIP1, CRIP2, CRLF1, CRYAB, CSDE1, CSF1, CSRP1, CSRP2, CSTB, CTHRC1, CTSD, CTSK, CTSZ, CXCL14, CXCL2, CXCL3, CXXC5, CYB5R3, CYC1, CYGB, CYTH3, DAB2, DACT2, DAP, DAPK1, DBI, DBN1, DBP, DDAH2, DDOST, DDRGK1, DDX24, DDX3X, DENR, DHX15, DKK2, DMKN, DNAJB1, DNAJB9, DNAJC14, DPP4, DPY30, DRAP1, DUSP1, DUSP3, EBF2, ECM1, ECM2, EFEMP2, EGR1, EGR2, EHD2, EIF3J, EIF4E, EIF5, ELN, EMB, EMC10, EMC2, EMILIN2, EMP3, ENPP2, ENTPD2, ERCC1, ERF, ERGIC1, ERRFI1, EXT2, FABP4, FAP, FBLN2, FBLN5, FBLN7, FBN1, FBXO11, FCGRT, FDPS, FEZ2, FGF7, FGL2, FHL1, FILIP1L, FKBP2, FLOT2, FMOD, FN1, FNIP1, FOS, FOSB, FOSL1, FOSL2, FST, FTL, FUBP1, FXYD5, FXYD6, G0S2, GADD45A, GADD45G, GALK1, GAS1, GASK1B, GCLC, GDF10, GDI1, GEM, GEMIN7, GET4, GLIPR2, GLO1, GLS, GLUL, GNA13, GNAQ, GNB2, GNG11, GNL3, GOLGA7, GPC3, GPX1, GRAMD2B, GSN, GSTM5, GTPBP4, GUSB, H2AZ1, H3-3B, HACD2, HAS1, HDAC1, HDAC7, HDGF, HDIP1, HES1, HIC1, HIF1A, HIGD1A, HIGD2A, HK2, HMCN2, HMGCS1, HMOX1, HNRNPH1, HNRNPL, HOXA10, HSD11B1, HSP90AA1, HSPA1A, HSPA1B, HSPA5, HSPB1, HSPE1, HTRA1, HTRA3, ICAM1, ID1, ID3, IER2, IER3, IER5, IFI16, IFI30, IFITM3, IFNGR1, IFRD1, IGF1, IGF2BP2, IGF2BP3, IGFBP3, IGFBP4, IGFBP6, IGFBP7, IGSF8, IKBIP, IL17D, IL17RA, IL1R1, IL33, IL6, IL6R, ILDR2, ILK, IMPACT, INMT, IQGAP1, IRF1, IRF2BPL, IRF7, ISG15, ISLR, IST1, ITIH5, ITM2A, JADE1, JMJD1C, JUN, JUNB, JUND, KDELR1, KDELR2, KDELR3, KDM6B, KDM7A, KIAA0040, KIF1B, KLC1, KLF10, KLF13, KLF2, KLF3, KLF9, LAMB1, LAMP1, LGALS1, LGALS13, LGMN, LIMS1, LIMS2, LIN7C, LMAN2, LMO2, LOX, LPL, LRP10, LRRN4CL, LSP1, LTBP4, LUM, LYSMD2, MAF, MAFB, MAFF, MAFG, MAFK, MAGED2, MAN1A1, MAP1B, MAP4K4, MAPK6, MAPRE2, MARCKS, MAT2A, MAT2B, MBNL1, MCL1, MDP1, MEOX1, MEST, METRNL, MFAP2, MFAP5, MFGE8, MGAT1, MGAT2, MICOS10-NBL1, MICOS13, MICU1, MIDN, MIF, MMP2, MMP23B, MMP3, MN1, MOSPD3, MRPL17, MRPL21, MRPL28, MRPL51, MRPS6, MT-CO2, MT-ND2, MT-ND4, MT1A, MT1B, MT1E, MT1F, MT1G, MT1H, MT1M, MT1X, MT2A, MXRA7, MXRA8, MYADM, MYC, MYDGF, MYOC, NAA15, NAA50, NAB2, NAMPT, NAP1L1, NBEAL1, NBL1, NDRG1, NDUFA12, NDUFS5, NFIC, NFKB1, NFKBIA, NFKBIZ, NKD1, NKTR, NMB, NOP58, NOTCH2, NR1H3, NR2F2, NR4A1, NR4A2, NREP, NRIP1, NT5C, NTMT1, NTRK2, NUFIP2, OAF, OLFML3, ORMDL3, OTUD1, P3H4, P4HA1, P4HB, PALM, PAM, PAMR1, PAPPA2, PARK7, PCOLCE, PCP4L1, PDE4B, PDIA3, PDLIM2, PDLIM4, PDPN, PDZD2, PEA15, PELI1, PENK, PGAM1, PGAM4, PGF, PGLS, PGRMC1, PHB1, PHB2, PHF20, PHLDA1, PHLDA3, PI16, PIK3R2, PIM1, PIP4P1, PKM, PLA1A, PLA2G7, PLAC8, PLAGL1, PLCB4, PLEC, PLEKHG2, PLEKHJ1, PLIN2, PLIN3, PLOD3, PLPP1, PLPP3, PLTP, PLXDC2, PMP22, PODN, POGLUT3, POSTN, PPIB, PPP1CA, PPP1CB, PPP1R15A, PPP1R15B, PPP1R2, PPP2CA, PRAF2, PRDX4, PRELP, PRG4, PRR13, PRRX1, PRSS23, PTGIS, PTGS2, PTHLH, PTMS, PTN, PTOV1, PTP4A1, PTTG1IP, PTX3, PUF60, PURB, QKI, R3HDM4, RAB20, RAB3IL1, RAC1, RAMP1, RAMP2, RARG, RBCK1, RBM42, RBMS3, RC3H1, RCAN1, RCN1, REM1, RER1, RGCC, RGMB, RHBDF1, RHOU, RNASEH2C, RND3, RNF11, RNF187, RNF7, RORB, RPL22L1, RPL31, RPL37A, RPL38, RPL39, RPL5, RPS12, RPS20, RRAD, RRAS, RRS1, RSRP1, RUNX1, S100A1, S100A4, SAP30, SAT1, SBSN, SCAF11, SCPEP1, SCX, SDC2, SEMA4C, SERPINE2, SERPINH1, SERTAD1, SF3B1, SFRP1, SFRP2, SFRP4, SGCB, SGK1, SH3GL1, SIAH2, SLC10A6, SLC16A1, SLC25A46, SLC25A51, SLC29A1, SLC38A2, SLC43A3, SLC4A4, SLC7A1, SLIT3, SMIM7, SMOC2, SNRPD3, SNX21, SNX6, SOBP, SOCS1, SOCS3, SOD1, SOD2, SOD3, SOX4, SPARC, SPON2, SPRY2, SQSTM1, SRPK2, SRPX, SRPX2, SRRM1, SRSF11, SRSF3, SRXN1, SSR2, STK17B, STMN4, STUB1, SUB1, SUCLA2, SULF1, SULT1E1, SUMO3, SWT1, TACC1, TAF7, TAGLN2, TAOK3, TAX1BP3, TCN2, TECR, TENT5A, TF, TGFB1, TGFBI, TGIF1, THBS1, THBS2, THBS4, THOC7, THRA, THRAP3, THY1, TIMP1, TIMP2, TIPARP, TLE5, TM2D2, TMA16, TMED4, TMEFF2, TMEM100, TMEM109, TMEM119, TMEM176B, TMEM256, TMEM45A, TNFAIP6, TNFRSF12A, TNFSF12, TNFSF9, TNXB, TOMM20, TOP1, TOPORS, TPPP3, TPT1, TRA2B, TRIB1, TRIM47, TRIOBP, TRIP10, TRIP6, TSC22D1, TSC22D2, TSC22D3, TSHZ1, TSLP, TSPAN3, TSPO, TUBA1A, TUBA1B, TUBB, TUBB6, TXNDC5, TXNRD1, UBALD2, UBAP1, UBC, UBE2S, UBXN1, UGCG, UGDH, USP2, UTS2R, VAMP8, VASN, VCAM1, VEGFA, VIM, VIT, VLDLR, VPS4A, VTN, VWA1, WAC, WASF2, WDR26, WIF1, WNT11, WSB1, XBP1, YBX3, YOD1, YPEL5, YTHDC1, YTHDF2, YWHAE, YWHAH, ZBTB10, ZEB1, ZEB2, ZFP36, ZFP36L1, ZFYVE21, ZNF385A, ZYX

Column: mmc2.xlsx-doxo_full-Ensembl_gene
Genes (739): ABCA8, ABLIM1, ACTA2, ACTB, ADAM33, ADAMTS1, ADD3, AEBP1, AHNAK2, AKAP13, ALDH1A3, ALDH2, ALDOA, ALPL, ANGPTL1, ANGPTL7, ANXA2, ANXA3, ANXA6, ANXA8, ANXA8L1, AP3S1, APLP2, APOD, APOE, ARF6, ARHGAP20, ARHGDIA, ARID5B, ARIH1, ARL1, ARL4A, ASPN, ATF5, ATP2A2, ATP2B1, ATP5MC2, ATP6V1A, ATP6V1E1, ATP6V1H, AUP1, AXL, AZIN1, B2M, B3GNT9, B4GALT5, BACC1, BAZ1A, BCL10, BCL7C, BGN, BICD2, BMP2, BMP4, BRD2, BST2, BTG1, BTG2, C1QTNF2, C1QTNF3, C1QTNF6, C2, C3, C4A, C4B, C5orf15, C6orf62, C6orf89, CADM3, CALHM5, CALM1, CAMK2D, CAMK2N1, CAV1, CCDC3, CCDC34, CCL11, CCL13, CCL2, CCL7, CCN1, CCN2, CCND2, CCND3, CCNG2, CCNL1, CCT3, CCT5, CD151, CD248, CD34, CD44, CDK4, CDKN1A, CDKN1C, CDKN2A, CEBPB, CFH, CGGBP1, CHAD, CHCHD2, CHIC2, CHMP5, CHODL, CHST12, CIAO2B, CILP, CILP2, CITED2, CKB, CKS2, CLDN10, CLIC4, CLTC, CLU, CMTM7, CNN2, CNTFR, COL14A1, COL18A1, COL1A1, COL1A2, COL3A1, COL4A5, COL5A1, COL5A2, COL5A3, COL6A1, COL6A2, COMP, COQ10B, CORO1B, CORO1C, COX14, COX20, COXFA4L2, CP, CPED1, CPXM1, CREB3L2, CRIP1, CRIP2, CRLF1, CRYAB, CSDE1, CSF1, CSRP1, CSRP2, CSTB, CTHRC1, CTSD, CTSK, CTSZ, CXCL14, CXCL2, CXCL3, CXXC5, CYB5R3, CYC1, CYGB, CYTH3, DAB2, DACT2, DAP, DAPK1, DBI, DBN1, DBP, DDAH2, DDOST, DDRGK1, DDX24, DDX3X, DENR, DHX15, DKK2, DMKN, DNAJB1, DNAJB9, DNAJC14, DPP4, DPY30, DRAP1, DUSP1, DUSP3, EBF2, ECM1, ECM2, EFEMP2, EGR1, EGR2, EHD2, EIF3J, EIF4E, EIF5, ELN, EMB, EMC10, EMC2, EMILIN2, EMP3, ENPP2, ENTPD2, ERCC1, ERF, ERGIC1, ERRFI1, EXT2, FABP4, FAP, FBLN2, FBLN5, FBLN7, FBN1, FBXO11, FCGRT, FDPS, FEZ2, FGF7, FGL2, FHL1, FILIP1L, FKBP2, FLOT2, FMOD, FN1, FNIP1, FOS, FOSB, FOSL1, FOSL2, FST, FTL, FUBP1, FXYD5, FXYD6, G0S2, GADD45A, GADD45G, GALK1, GAS1, GASK1B, GCLC, GDF10, GDI1, GEM, GEMIN7, GET4, GLIPR2, GLO1, GLS, GLUL, GNA13, GNAQ, GNB2, GNG11, GNL3, GOLGA7, GPC3, GPX1, GRAMD2B, GSN, GSTM5, GTPBP4, GUSB, H2AZ1, H2BC10, H3-3B, HACD2, HAS1, HDAC1, HDAC7, HDGF, HDIP1, HES1, HIC1, HIF1A, HIGD1A, HIGD2A, HK2, HMCN2, HMGCS1, HMOX1, HNRNPH1, HNRNPL, HOXA10, HSD11B1, HSP90AA1, HSPA1A, HSPA1B, HSPA5, HSPB1, HSPE1, HTRA1, HTRA3, ICAM1, ID1, ID3, IER2, IER3, IER5, IFI16, IFI30, IFITM3, IFNGR1, IFRD1, IGF1, IGF2BP2, IGF2BP3, IGFBP3, IGFBP4, IGFBP6, IGFBP7, IGSF8, IKBIP, IL17D, IL17RA, IL1R1, IL33, IL6, IL6R, ILDR2, ILK, IMPACT, INMT, IQGAP1, IRF1, IRF2BPL, IRF7, ISG15, ISLR, IST1, ITIH5, ITM2A, JADE1, JMJD1C, JUN, JUNB, JUND, KDELR1, KDELR2, KDELR3, KDM6B, KDM7A, KIAA0040, KIF1B, KLC1, KLF10, KLF13, KLF2, KLF3, KLF9, LAMB1, LAMP1, LGALS1, LGALS13, LGMN, LIMS1, LIMS2, LIN7C, LMAN2, LMO2, LOX, LPL, LRP10, LRRN4CL, LSP1, LTBP4, LUM, LYSMD2, MAF, MAFB, MAFF, MAFG, MAFK, MAGED2, MAN1A1, MAP1B, MAP4K4, MAPK6, MAPRE2, MARCKS, MAT2A, MAT2B, MBNL1, MCL1, MDP1, MEOX1, MEST, METRNL, MFAP2, MFAP5, MFGE8, MGAT1, MGAT2, MICOS13, MICU1, MIDN, MIF, MMP2, MMP23B, MMP3, MN1, MOSPD3, MRPL17, MRPL21, MRPL28, MRPL51, MRPS6, MT1A, MT1B, MT1E, MT1F, MT1G, MT1H, MT1M, MT1X, MT2A, MXRA7, MXRA8, MYADM, MYC, MYDGF, MYOC, NAA15, NAA50, NAB2, NAMPT, NAP1L1, NBEAL1, NDRG1, NDUFA12, NDUFS5, NFIC, NFKB1, NFKBIA, NFKBIZ, NKD1, NKTR, NMB, NOP58, NOTCH2, NR1H3, NR2F2, NR4A1, NR4A2, NREP, NRIP1, NT5C, NTMT1, NTRK2, NUFIP2, OAF, OLFML3, ORMDL3, OTUD1, P3H4, P4HA1, P4HB, PALM, PAM, PAMR1, PAPPA2, PARK7, PCOLCE, PCP4L1, PDE4B, PDIA3, PDLIM2, PDLIM4, PDPN, PDZD2, PEA15, PELI1, PENK, PGAM1, PGAM4, PGF, PGLS, PGRMC1, PHB1, PHB2, PHF20, PHLDA1, PHLDA3, PI16, PIK3R2, PIM1, PIP4P1, PKM, PLA1A, PLA2G7, PLAC8, PLAGL1, PLCB4, PLEC, PLEKHG2, PLEKHJ1, PLIN2, PLIN3, PLOD3, PLPP1, PLPP3, PLTP, PLXDC2, PMP22, PODN, POGLUT3, POSTN, PPIB, PPP1CA, PPP1CB, PPP1R15A, PPP1R15B, PPP1R2, PPP2CA, PRAF2, PRDX4, PRELP, PRG4, PRR13, PRRX1, PRSS23, PTGIS, PTGS2, PTHLH, PTMS, PTN, PTOV1, PTP4A1, PTTG1IP, PTX3, PUF60, PURB, QKI, R3HDM4, RAB20, RAB3IL1, RAC1, RAMP1, RAMP2, RARG, RBCK1, RBM42, RBMS3, RC3H1, RCAN1, RCN1, REM1, RER1, RGCC, RGMB, RHBDF1, RHOU, RNASEH2C, RND3, RNF11, RNF187, RNF7, RORB, RPL22L1, RPL31, RPL37A, RPL38, RPL39, RPL5, RPS12, RPS20, RRAD, RRAS, RRS1, RSRP1, RUNX1, S100A1, S100A4, SAP30, SAT1, SBSN, SCAF11, SCPEP1, SCX, SDC2, SEMA4C, SERPINE2, SERPINH1, SERTAD1, SF3B1, SFRP1, SFRP2, SFRP4, SGCB, SGK1, SH3GL1, SIAH2, SLC10A6, SLC16A1, SLC25A46, SLC25A51, SLC29A1, SLC38A2, SLC43A3, SLC4A4, SLC7A1, SLIT3, SMIM7, SMOC2, SNRPD3, SNX21, SNX6, SOBP, SOCS1, SOCS3, SOD1, SOD3, SOX4, SPARC, SPON2, SPRY2, SQSTM1, SRPK2, SRPX, SRPX2, SRRM1, SRSF11, SRSF3, SRXN1, SSR2, STK17B, STMN4, STUB1, SUB1, SUCLA2, SULF1, SULT1E1, SUMO3, SWT1, TACC1, TAF7, TAGLN2, TAOK3, TAX1BP3, TCN2, TECR, TENT5A, TF, TGFB1, TGFBI, TGIF1, THBS1, THBS2, THBS4, THOC7, THRA, THRAP3, THY1, TIMP1, TIMP2, TIPARP, TLE5, TM2D2, TMA16, TMED4, TMEFF2, TMEM100, TMEM109, TMEM119, TMEM176B, TMEM256, TMEM45A, TNFAIP6, TNFRSF12A, TNFSF12, TNFSF9, TNXB, TOMM20, TOP1, TOPORS, TPPP3, TPT1, TRA2B, TRIB1, TRIM47, TRIOBP, TRIP10, TRIP6, TSC22D1, TSC22D2, TSC22D3, TSHZ1, TSLP, TSPAN3, TSPO, TUBA1A, TUBA1B, TUBB, TUBB6, TXNDC5, TXNRD1, UBALD2, UBAP1, UBC, UBE2S, UBXN1, UGCG, UGDH, USP2, UTS2R, VAMP8, VASN, VCAM1, VEGFA, VIM, VIT, VLDLR, VPS4A, VTN, VWA1, WAC, WASF2, WDR26, WIF1, WNT11, WSB1, XBP1, YBX3, YOD1, YPEL5, YTHDC1, YTHDF2, YWHAE, YWHAH, ZBTB10, ZEB1, ZEB2, ZFP36, ZFP36L1, ZFYVE21, ZNF385A, ZYX

Column: mmc2.xlsx-doxo_full-Gene_old_names
Genes (195): ADAM33, ADD3, AHNAK2, AKAP13, ALDH1A3, ANGPTL1, ANXA3, ANXA6, ANXA8, ANXA8L1, AP3S1, APPL2, ARHGDIA, ARL4A, AZIN1, BMP2, BMP4, BRD2, BRF1, CADM3, CAMK2D, CCL11, CCL13, CCN1, CCT3, CD248, CDKN1A, CEBPB, CHCHD2, CHODL, CKB, CLTC, CMTM7, COL14A1, COL18A1, COL3A1, COX14, COX20, CPED1, CPXM1, CRYAB, CSRP1, CTSD, CXCL14, CXCL2, CXCL3, CYTH3, DACT2, DBN1, DDRGK1, DDX3X, DHX15, DNAJB1, DNAJB9, DUSP1, DUSP3, EGR2, EHD2, EIF3J, EMC10, ENPP2, ENTPD2, FLOT2, FUBP1, GADD45A, GALK1, GASK1B, GET4, GLIPR2, GLUL, GPC3, GRAMD2B, H2AZ1, HACD2, HAS1, HDAC1, HDAC7, HES1, HMGCS1, HNRNPH1, HNRNPL, HSPA5, HTRA1, IFNGR1, IL17RA, IL33, IL6, ILDR2, IRF2BPL, ISG15, JADE1, JMJD1C, KDM6B, KDM7A, KLC1, KLF10, KLF9, LGMN, LMAN2, LMO2, LPL, LUM, MAFB, MAPK6, MBNL1, MFGE8, MICU1, MIF, MMP23B, MN1, MRPL28, MRPL51, MRPS6, MT-CO2, MT-ND2, MYOC, NAA15, NAMPT, NDRG1, NFIC, NFKBIA, NR4A2, NREP, NT5C, OTUD1, P3H4, P4HA1, PAPPA2, PDE4B, PDIA3, PDZD2, PGAM1, PGF, PHF20, PIM1, PKM, PLIN2, PLIN3, PLPP1, PLPP3, PPP1CA, PRG4, PRRX1, PTN, PTX3, R3HDM4, RBCK1, RCAN1, RCN1, RGCC, RHBDF1, RHOU, RND3, RPL39, RSRP1, S100A1, SAT1, SEMA4C, SGCB, SGK1, SLC25A51, SLC29A1, SLC4A5, SLIT3, SMIM7, SNX21, SPARC, SRSF11, SRSF3, SRXN1, SULT1E1, SUMO3, SWT1, TAF7, TMA16, TMEM256, TOPORS, TRA2B, TRIOBP, TRIP10, TSC22D1, TSC22D3, TSHZ1, TSPAN3, TSPO, UBALD2, UBAP1, UTS2R, VASN, VEGFA, XBP1, YBX3, YWHAH, ZEB2, ZNF385A

Column: mmc2.xlsx-abt_full-Gene_name
Genes (1066): AARS1, ABCA8, ABI3BP, ACADM, ACAP2, ACKR3, ACTB, ACTN1, ACVRL1, ADAMTS1, ADAMTS5, ADGRD1, ADGRL4, ADH1A, ADH1B, ADH1C, ADIPOR1, ADM, ADRB2, AEBP1, AFF4, AGMO, AHCYL2, AHNAK2, AIG1, AKAP12, AKAP8, AKIRIN2, AKR1B1, ALDH1A2, ALDOA, ALYREF, ANAPC11, ANG, ANGPTL4, ANGPTL7, ANKRD11, ANKRD17, ANP32A, ANP32B, ANXA3, ANXA7, AP1S2, APIP, APOD, APOE, APP, ARCN1, ARHGAP17, ARHGAP20, ARHGAP24, ARHGAP5, ARID1B, ARID5A, ARIH1, ARL6IP1, ARPC1B, ARPC3, ARRDC3, ASPN, ATAD1, ATF1, ATF3, ATF5, ATG5, ATP2B1, ATP5F1A, ATP5F1D, ATP5MC1, ATP5MC2, ATP5ME, ATP5MF, ATP5MJ, ATP5PD, ATP6AP2, ATP6V1B2, ATP6V1G1, ATRAID, ATXN7L3B, AURKAIP1, AUTS2, AZIN1, B2M, BACC1, BAD, BAG6, BAIAP2, BCKDK, BCL3, BCLAF1, BGN, BHLHE40, BHLHE41, BIRC6, BLOC1S4, BMP1, BMP2, BMPR2, BNIP3L, BOLA2, BST2, BTG1, BTG2, BUB3, C1D, C1QBP, C1QTNF2, C3, C4A, C4B, C6orf62, C8orf33, CA8, CALCRL, CALM2, CALR, CALU, CAMK1, CAMK2D, CAMK2N1, CAMTA1, CANX, CAPRIN1, CAPZA2, CAPZB, CAV2, CBR1, CBX3, CCAR1, CCDC47, CCL11, CCL13, CCL19, CCL2, CCL7, CCN1, CCN5, CCND3, CCNI, CCNT2, CCSER2, CCT2, CCT5, CCT7, CCT8, CD151, CD302, CD36, CD44, CD47, CD81, CDC42, CDC42SE1, CDC50A, CDH5, CDK11A, CDK11B, CDK4, CDKN1C, CDKN2A, CEP15, CERS2, CFDP1, CFH, CFL1, CHMP2B, CHMP3, CHMP6, CHODL, CHP1, CHRDL1, CIAO2B, CIB1, CIBAR1, CILP, CIRBP, CISD2, CKAP4, CKB, CLEC3B, CLMP, CLNS1A, CLTC, CNOT4, COL18A1, COL1A1, COL1A2, COL3A1, COL4A1, COL4A2, COL5A3, COL6A3, COMMD8, COPB1, COPS4, COPS5, COPS6, COPZ1, COQ10B, COX7A2L, COXFA4L2, CP, CPE, CPEB4, CPXM1, CPXM2, CPZ, CREBBP, CRELD2, CRIP1, CRIP2, CRLF1, CRTC2, CRYAB, CSNK2A1, CSNK2B, CSRP1, CTHRC1, CTNNBIP1, CTSD, CTSK, CTSV, CXCL10, CXCL12, CXCL13, CXCL14, CXCL2, CXCL3, CYGB, CZIB, DAB2IP, DACT1, DACT2, DAG1, DAP, DBI, DDB1, DDR2, DDT, DDX21, DDX24, DDX3Y, DDX6, DENND5A, DENND5B, DES, DKK2, DLGAP4, DMKN, DNAJA1, DNAJA4, DNAJB1, DNAJB11, DNAJB4, DNAJB9, DNAJC3, DPEP1, DPH3, DPM1, DPY30, DPYSL2, DPYSL3, DTNBP1, DUSP1, DYNLL1, DYNLRB1, ECM1, ECM2, ECSCR, EEA1, EED, EEF1A1, EEF1B2, EEF1D, EEF1G, EEF2, EFNA1, EFR3A, EGFL6, EGFR, EGR2, EHBP1L1, EHD1, EHD2, EHD4, EID1, EIF1AD, EIF2S3, EIF3B, EIF3E, EIF3H, EIF3I, EIF3M, EIF4A3, EIF5A, EIF5B, ELF1, ELF2, ELK4, ELN, EMB, EMC2, EMC3, EMP2, ENY2, EPC2, ERRFI1, ESD, ETS2, F3, FAM111A, FAM220A, FAM43A, FAU, FBLN1, FBLN5, FBLN7, FBXO30, FDPS, FDX1, FDX2, FGF7, FGFR1OP2, FKBP3, FKBP4, FKBP8, FLRT2, FNDC1, FNIP1, FOS, FOXP1, FST, FTH1, FTL, FUBP1, FXYD5, FXYD6, G0S2, GABARAPL1, GABARAPL2, GADD45A, GADD45G, GAPDH, GAS6, GASK1B, GBP7, GCLC, GCLM, GDA, GDI2, GEM, GEMIN7, GET4, GGH, GGNBP2, GIGYF2, GJA1, GLTP, GLUD1, GMFB, GNA13, GNAI3, GNG11, GPC3, GPX1, GPX3, GPX4, GRB10, GRN, GSN, GSTM1, GSTM3, H1-0, HARS1, HAS1, HDAC2, HDGF, HDIP1, HDLBP, HEG1, HERPUD1, HES1, HIF1A, HINT1, HIVEP2, HK2, HMCN2, HMGCS1, HMGN3, HMOX1, HNRNPAB, HNRNPF, HNRNPK, HNRNPLL, HNRNPR, HNRNPU, HP, HPCAL1, HPRT1, HSD11B1, HSD17B10, HSD17B12, HSP90AA1, HSP90B1, HSPA1A, HSPA1B, HSPA5, HSPA8, HSPB1, HSPD1, HSPE1, HSPH1, HTRA3, HUWE1, HYPK, IAH1, ID3, IDH1, IDNK, IER2, IER3, IFITM3, IFNGR1, IFNGR2, IFT20, IFT43, IGF1R, IGFBP3, IGFBP4, IGFBP5, IGFBP6, IGFBP7, IL17RA, IL1R2, IL6, IMMT, INSIG1, IQGAP1, IRF2BP2, IRS2, ISG15, IST1, ITGA6, ITIH5, ITM2A, JAK1, JMJD1C, JTB, JUN, JUNB, JUND, KCTD12, KDELR1, KDM2A, KDM6B, KDM7A, KDSR, KHDC4, KIF1B, KIF2A, KLF13, KLF4, KLHDC2, KMT2C, KRCC1, KRIT1, KRTCAP2, KRTDAP, LAMA2, LAMB1, LAMP2, LAMTOR2, LBP, LCN2, LDHA, LGALS1, LGALS13, LGALS3, LGALS3BP, LGI2, LGMN, LIFR, LIMCH1, LIN7C, LITAF, LLPH, LMAN2, LMNA, LOX, LOXL1, LOXL2, LPAR1, LPP, LRP1, LTBR, LUM, LY6E, LY96, LYAR, LYSMD2, MACF1, MACROH2A1, MAFF, MAFK, MAGED2, MAN1A1, MANF, MAP1B, MAP3K1, MAP4K4, MAP7D1, MAPK9, MARCKS, MARF1, MAT2A, MATR3, MBNL1, MBTD1, MED10, MED13, MED21, MED7, MEST, METAP2, MFAP1, MGAT2, MGP, MGST3, MICOS10-NBL1, MICOS13, MIEN1, MKLN1, MLF2, MMP2, MMP3, MOB3C, MORF4L1, MPC2, MPZL1, MRFAP1, MRPL12, MRPL20, MRPL27, MRPL42, MRPL43, MRPL52, MRPS16, MRPS24, MRPS25, MRPS28, MSMO1, MSRB1, MT-CO1, MT-CO3, MT-CYB, MT-ND2, MT-ND4L, MT-ND5, MT2A, MTCH1, MTRES1, MXD4, MYCBP2, MYD88, MYDGF, MYL9, MYOC, MZT2A, NAA15, NAA50, NAV1, NBL1, NCBP2, NCKAP1, NDN, NDRG1, NDUFAF3, NDUFB2, NDUFB5, NDUFC2, NEDD4, NFAT5, NFIA, NFIC, NFKB1, NFKBIA, NFKBIZ, NFYC, NID2, NIP7, NKTR, NMB, NME1, NNMT, NOP10, NOP56, NOTCH2, NOVA1, NOX4, NPC2, NPEPPS, NPR1, NPTN, NR1H3, NR3C1, NR4A1, NR4A2, NRBP1, NRIP1, NRP1, NSG1, NTRK2, NUCLEOLIN, NUDCD3, NUDT4, NUDT9, NUFIP2, NUPR1, OGN, OSBPL9, OSMR, OSTC, OTUD1, OXCT1, P3H3, P4HA2, PABPC1, PACSIN2, PAK2, PAM, PBRM1, PCBD2, PCBP1, PCDH18, PCF11, PCM1, PDCL, PDGFA, PDIA3, PDIA4, PDIA6, PDLIM2, PDS5B, PEA15, PEBP1, PENK, PFDN1, PFDN5, PGF, PHB1, PHB2, PHF11, PHLDA1, PHLDA3, PI15, PI16, PID1, PIK3R1, PIM1, PIM3, PIP4P1, PIP5K1A, PITPNA, PJA2, PKIG, PLA1A, PLAC8, PLAGL1, PLEC, PLEKHJ1, PLIN2, PLOD2, PLSCR4, PLTP, PNISR, PNRC1, POLR1H, POSTN, PPIA, PPIC, PPP1CB, PPP1CC, PPP1R14B, PPP1R15A, PPP2CA, PPP2R1A, PPP6C, PRAF2, PRDX4, PRG4, PRKACB, PRMT1, PRMT2, PROCR, PROS1, PRRC2C, PRRX1, PRRX2, PRSS23, PSMA1, PSMB1, PSMB5, PSMB7, PSMB8, PSMC4, PSMD1, PSMD11, PSMD9, PSME2, PTGIS, PTN, PTP4A1, PTP4A2, PTPN12, PTTG1IP, PTX3, PURB, QKI, QPCT, R3HDM1, R3HDM4, RAB11A, RAB11B, RAB2A, RAB34, RAB5A, RAB5C, RAB8A, RAB9A, RAC1, RAD23A, RALBP1, RALY, RAMAC, RAMP1, RAP1A, RAP1B, RAPGEF6, RASSF3, RBFOX2, RBM6, RBMS3, RBP1, RBPJ, RCAN1, RCHY1, RCN2, REEP3, RELA, RER1, REXO2, RGMB, RHOB, RHOG, RILPL1, RING1, RNASE4, RND1, RNF10, RNF13, RNF130, RNFT1, RPL10, RPL10A, RPL11, RPL12, RPL13A, RPL18, RPL19, RPL21, RPL23, RPL23A, RPL26, RPL27, RPL28, RPL29, RPL30, RPL32, RPL35A, RPL36AL, RPL39, RPL4, RPL5, RPL6, RPL7, RPL7A, RPL8, RPLP0, RPLP1, RPLP2, RPS10, RPS11, RPS12, RPS13, RPS15A, RPS2, RPS20, RPS24, RPS25, RPS26, RPS27A, RPS3, RPS4X, RPS4Y1, RPS6, RPS6KA3, RPS7, RPSA, RRAD, RRAS, RSBN1L, RSRC1, RSRP1, RXYLT1, S100A10, S100A13, S100A16, S100A4, S100A6, SAE1, SAT1, SAV1, SCARB2, SCN1B, SCN7A, SDCBP, SDF2L1, SEC11C, SEC22B, SEC61A1, SEC61B, SEC61G, SEMA3C, SERF2, SERPINA3, SERPINE1, SERPINE2, SERPINF1, SERPINH1, SERTAD1, SET, SF1, SF3B4, SFRP1, SFRP4, SGK1, SH3BP5, SH3GLB1, SIGMAR1, SIRPA, SKIL, SLBP, SLC10A6, SLC25A3, SLC25A4, SLC25A5, SLC29A1, SLC38A10, SLC43A3, SLC5A3, SLIT3, SMAD7, SMAP1, SMARCA2, SMARCE1, SMCO4, SMOC2, SMPDL3A, SMS, SNAPC5, SNED1, SNRPG, SNTB2, SNX21, SNX3, SNX6, SOCS2, SOCS3, SOD1, SOD2, SOD3, SOX4, SP100, SPAG7, SPARC, SPG21, SPRY2, SPTBN1, SPTSSA, SPTY2D1, SRM, SRP9, SRPK2, SRPX, SRRM2, SRSF7, SRSF9, SRXN1, SSB, SSBP4, SSR2, SSR4, STARD3NL, STARD7, STEAP4, STIP1, STK24, STMN4, STX12, STX7, STXBP1, SUCLG1, SULF1, SULF2, SULT1E1, SURF4, SVEP1, SVIL, SWT1, TAF10, TAF7, TAGLN2, TALDO1, TAOK3, TAX1BP3, TCEAL8, TCF25, TCF7L2, TCP11L2, TEN1, TF, TGFB1, TGFB2, TGFBI, TGFBR1, TGFBR2, THBS1, THBS2, THBS4, TIMM13, TIMM17A, TIMM8B, TIMP1, TIMP4, TINAGL1, TIPARP, TIPRL, TLE5, TLN1, TM2D1, TM4SF1, TM9SF2, TMBIM1, TMBIM4, TMED10, TMED5, TMED7, TMEM100, TMEM14C, TMEM176A, TMEM176B, TMEM237, TMEM242, TMEM248, TMEM256, TMEM258, TMEM263, TMEM41B, TMEM43, TNFAIP6, TNFRSF12A, TNFRSF1A, TNRC6B, TNXB, TOMM5, TOP1, TOP2B, TOR1AIP2, TOX4, TP53, TP53I13, TPI1, TPM2, TPP2, TPPP3, TPST1, TPT1, TRA2B, TRIB1, TRIM35, TRIOBP, TRPM7, TSC22D1, TSC22D2, TSC22D3, TSHZ1, TSLP, TSN, TSPAN4, TTYH2, TUBA1A, TUBA1B, TUBA1C, TUBB, TUBB2B, TUBB6, TVP23B, TXN, TXNIP, TYMS, U2AF2, UBA52, UBAP1, UBB, UBC, UBE2B, UBE2F, UBE2L3, UBE2L6, UBE2S, UBE2V2, UBXN1, UFM1, UGCG, UQCC3, UQCRB, UQCRQ, UROD, USE1, USO1, UXS1, VAMP7, VAPB, VCAN, VCF1, VIM, VLDLR, VMP1, VPS35, VPS4A, WAPL, WASF2, WDR26, WIPF1, WNK1, WNT5A, WSB1, WWTR1, XBP1, YBX3, YOD1, YTHDF2, ZC3H15, ZCCHC24, ZCRB1, ZDHHC20, ZEB1, ZEB2, ZFAND6, ZFHX3, ZFP36, ZFP36L1, ZFP36L2, ZNF32, ZNHIT1, ZYX

Column: mmc2.xlsx-abt_full-Ensembl_gene
Genes (1059): AARS1, ABCA8, ABI3BP, ACADM, ACAP2, ACKR3, ACTB, ACTN1, ACVRL1, ADAMTS1, ADAMTS5, ADGRD1, ADGRL4, ADH1A, ADH1B, ADH1C, ADIPOR1, ADM, ADRB2, AEBP1, AFF4, AGMO, AHCYL2, AHNAK2, AIG1, AKAP12, AKAP8, AKIRIN2, AKR1B1, ALDH1A2, ALDOA, ALYREF, ANAPC11, ANG, ANGPTL4, ANGPTL7, ANKRD11, ANKRD17, ANP32A, ANP32B, ANXA3, ANXA7, AP1S2, APIP, APOD, APOE, APP, ARCN1, ARHGAP17, ARHGAP20, ARHGAP24, ARHGAP5, ARID1B, ARID5A, ARIH1, ARL6IP1, ARPC1B, ARPC3, ARRDC3, ASPN, ATAD1, ATF1, ATF3, ATF5, ATG5, ATP2B1, ATP5F1A, ATP5F1D, ATP5MC1, ATP5MC2, ATP5ME, ATP5MF, ATP5MJ, ATP5PD, ATP6AP2, ATP6V1B2, ATP6V1G1, ATRAID, ATXN7L3B, AURKAIP1, AUTS2, AZIN1, B2M, BACC1, BAD, BAG6, BAIAP2, BCKDK, BCL3, BCLAF1, BGN, BHLHE40, BHLHE41, BIRC6, BLOC1S4, BMP1, BMP2, BMPR2, BNIP3L, BOLA2, BST2, BTG1, BTG2, BUB3, C1D, C1QBP, C1QTNF2, C3, C4A, C4B, C6orf62, C8orf33, CA8, CALCRL, CALM2, CALR, CALU, CAMK1, CAMK2D, CAMK2N1, CAMTA1, CANX, CAPRIN1, CAPZA2, CAPZB, CAV2, CBR1, CBX3, CCAR1, CCDC47, CCL11, CCL13, CCL19, CCL2, CCL7, CCN1, CCN5, CCND3, CCNI, CCNT2, CCSER2, CCT2, CCT5, CCT7, CCT8, CD151, CD302, CD36, CD44, CD47, CD81, CDC42, CDC42SE1, CDC50A, CDH5, CDK11A, CDK11B, CDK4, CDKN1C, CDKN2A, CEP15, CERS2, CFDP1, CFH, CFL1, CHMP2B, CHMP3, CHMP6, CHODL, CHP1, CHRDL1, CIAO2B, CIB1, CIBAR1, CILP, CIRBP, CISD2, CKAP4, CKB, CLEC3B, CLMP, CLNS1A, CLTC, CNOT4, COL18A1, COL1A1, COL1A2, COL3A1, COL4A1, COL4A2, COL5A3, COL6A3, COMMD8, COPB1, COPS4, COPS5, COPS6, COPZ1, COQ10B, COX7A2L, COXFA4L2, CP, CPE, CPEB4, CPXM1, CPXM2, CPZ, CREBBP, CRELD2, CRIP1, CRIP2, CRLF1, CRTC2, CRYAB, CSNK2A1, CSNK2B, CSRP1, CTHRC1, CTNNBIP1, CTSD, CTSK, CTSV, CXCL10, CXCL12, CXCL13, CXCL14, CXCL2, CXCL3, CYGB, CZIB, DAB2IP, DACT1, DACT2, DAG1, DAP, DBI, DDB1, DDR2, DDT, DDX21, DDX24, DDX3Y, DDX6, DENND5A, DENND5B, DES, DKK2, DLGAP4, DMKN, DNAJA1, DNAJA4, DNAJB1, DNAJB11, DNAJB4, DNAJB9, DNAJC3, DPEP1, DPH3, DPM1, DPY30, DPYSL2, DPYSL3, DTNBP1, DUSP1, DYNLL1, DYNLRB1, ECM1, ECM2, ECSCR, EEA1, EED, EEF1A1, EEF1B2, EEF1D, EEF1G, EEF2, EFNA1, EFR3A, EGFL6, EGFR, EGR2, EHBP1L1, EHD1, EHD2, EHD4, EID1, EIF1AD, EIF2S3, EIF3B, EIF3E, EIF3H, EIF3I, EIF3M, EIF4A3, EIF5A, EIF5B, ELF1, ELF2, ELK4, ELN, EMB, EMC2, EMC3, EMP2, ENY2, EPC2, ERRFI1, ESD, ETS2, F3, FAM111A, FAM220A, FAM43A, FAU, FBLN1, FBLN5, FBLN7, FBXO30, FDPS, FDX1, FDX2, FGF7, FGFR1OP2, FKBP3, FKBP4, FKBP8, FLRT2, FNDC1, FNIP1, FOS, FOXP1, FST, FTH1, FTL, FUBP1, FXYD5, FXYD6, G0S2, GABARAPL1, GABARAPL2, GADD45A, GADD45G, GAPDH, GAS6, GASK1B, GBP7, GCLC, GCLM, GDA, GDI2, GEM, GEMIN7, GET4, GGH, GGNBP2, GIGYF2, GJA1, GLTP, GLUD1, GMFB, GNA13, GNAI3, GNG11, GPC3, GPX1, GPX3, GPX4, GRB10, GRN, GSN, GSTM1, GSTM3, H1-0, HARS1, HAS1, HDAC2, HDGF, HDIP1, HDLBP, HEG1, HERPUD1, HES1, HIF1A, HINT1, HIVEP2, HK2, HMCN2, HMGCS1, HMGN3, HMOX1, HNRNPAB, HNRNPF, HNRNPK, HNRNPLL, HNRNPR, HNRNPU, HP, HPCAL1, HPRT1, HSD11B1, HSD17B10, HSD17B12, HSP90AA1, HSP90B1, HSPA1A, HSPA1B, HSPA5, HSPA8, HSPB1, HSPD1, HSPE1, HSPH1, HTRA3, HUWE1, HYPK, IAH1, ID3, IDH1, IDNK, IER2, IER3, IFITM3, IFNGR1, IFNGR2, IFT20, IFT43, IGF1R, IGFBP3, IGFBP4, IGFBP5, IGFBP6, IGFBP7, IL17RA, IL1R2, IL6, IMMT, INSIG1, IQGAP1, IRF2BP2, IRS2, ISG15, IST1, ITGA6, ITIH5, ITM2A, JAK1, JMJD1C, JTB, JUN, JUNB, JUND, KCTD12, KDELR1, KDM2A, KDM6B, KDM7A, KDSR, KHDC4, KIF1B, KIF2A, KLF13, KLF4, KLHDC2, KMT2C, KRCC1, KRIT1, KRTCAP2, KRTDAP, LAMA2, LAMB1, LAMP2, LAMTOR2, LBP, LCN2, LDHA, LGALS1, LGALS13, LGALS3, LGALS3BP, LGI2, LGMN, LIFR, LIMCH1, LIN7C, LITAF, LLPH, LMAN2, LMNA, LOX, LOXL1, LOXL2, LPAR1, LPP, LRP1, LTBR, LUM, LY6E, LY96, LYAR, LYSMD2, MACF1, MACROH2A1, MAFF, MAFK, MAGED2, MAN1A1, MANF, MAP1B, MAP3K1, MAP4K4, MAP7D1, MAPK9, MARCKS, MARF1, MAT2A, MATR3, MBNL1, MBTD1, MED10, MED13, MED21, MED7, MEST, METAP2, MFAP1, MGAT2, MGP, MGST3, MICOS13, MIEN1, MKLN1, MLF2, MMP2, MMP3, MOB3C, MORF4L1, MPC2, MPZL1, MRFAP1, MRPL12, MRPL20, MRPL27, MRPL42, MRPL43, MRPL52, MRPS16, MRPS24, MRPS25, MRPS28, MSMO1, MSRB1, MT2A, MTCH1, MTRES1, MXD4, MYCBP2, MYD88, MYDGF, MYL9, MYOC, MZT2A, NAA15, NAA50, NAV1, NCBP2, NCKAP1, NDN, NDRG1, NDUFAF3, NDUFB2, NDUFB5, NDUFC2, NEDD4, NFAT5, NFIA, NFIC, NFKB1, NFKBIA, NFKBIZ, NFYC, NID2, NIP7, NKTR, NMB, NME1, NNMT, NOP10, NOP56, NOTCH2, NOVA1, NOX4, NPC2, NPEPPS, NPR1, NPTN, NR1H3, NR3C1, NR4A1, NR4A2, NRBP1, NRIP1, NRP1, NSG1, NTRK2, NUCLEOLIN, NUDCD3, NUDT4, NUDT9, NUFIP2, NUPR1, OGN, OSBPL9, OSMR, OSTC, OTUD1, OXCT1, P3H3, P4HA2, PABPC1, PACSIN2, PAK2, PAM, PBRM1, PCBD2, PCBP1, PCDH18, PCF11, PCM1, PDCL, PDGFA, PDIA3, PDIA4, PDIA6, PDLIM2, PDS5B, PEA15, PEBP1, PENK, PFDN1, PFDN5, PGF, PHB1, PHB2, PHF11, PHLDA1, PHLDA3, PI15, PI16, PID1, PIK3R1, PIM1, PIM3, PIP4P1, PIP5K1A, PITPNA, PJA2, PKIG, PLA1A, PLAC8, PLAGL1, PLEC, PLEKHJ1, PLIN2, PLOD2, PLSCR4, PLTP, PNISR, PNRC1, POLR1H, POSTN, PPIA, PPIC, PPP1CB, PPP1CC, PPP1R14B, PPP1R15A, PPP2CA, PPP2R1A, PPP6C, PRAF2, PRDX4, PRG4, PRKACB, PRMT1, PRMT2, PROCR, PROS1, PRRC2C, PRRX1, PRRX2, PRSS23, PSMA1, PSMB1, PSMB5, PSMB7, PSMB8, PSMC4, PSMD1, PSMD11, PSMD9, PSME2, PTGIS, PTN, PTP4A1, PTP4A2, PTPN12, PTTG1IP, PTX3, PURB, QKI, QPCT, R3HDM1, R3HDM4, RAB11A, RAB11B, RAB2A, RAB34, RAB5A, RAB5C, RAB8A, RAB9A, RAC1, RAD23A, RALBP1, RALY, RAMAC, RAMP1, RAP1A, RAP1B, RAPGEF6, RASSF3, RBFOX2, RBM6, RBMS3, RBP1, RBPJ, RCAN1, RCHY1, RCN2, REEP3, RELA, RER1, REXO2, RGMB, RHOB, RHOG, RILPL1, RING1, RNASE4, RND1, RNF10, RNF13, RNF130, RNFT1, RPL10, RPL10A, RPL11, RPL12, RPL13A, RPL18, RPL19, RPL21, RPL23, RPL23A, RPL26, RPL27, RPL28, RPL29, RPL30, RPL32, RPL35A, RPL36AL, RPL39, RPL4, RPL5, RPL6, RPL7, RPL7A, RPL8, RPLP0, RPLP1, RPLP2, RPS10, RPS11, RPS12, RPS13, RPS15A, RPS2, RPS20, RPS24, RPS25, RPS26, RPS27A, RPS3, RPS4X, RPS4Y1, RPS6, RPS6KA3, RPS7, RPSA, RRAD, RRAS, RSBN1L, RSRC1, RSRP1, RXYLT1, S100A10, S100A13, S100A16, S100A4, S100A6, SAE1, SAT1, SAV1, SCARB2, SCN1B, SCN7A, SDCBP, SDF2L1, SEC11C, SEC22B, SEC61A1, SEC61B, SEC61G, SEMA3C, SEPTIN2, SEPTIN7, SERF2, SERPINA3, SERPINE1, SERPINE2, SERPINF1, SERPINH1, SERTAD1, SET, SF1, SF3B4, SFRP1, SFRP4, SGK1, SH3BP5, SH3GLB1, SIGMAR1, SIRPA, SKIL, SLBP, SLC10A6, SLC25A3, SLC25A4, SLC25A5, SLC29A1, SLC38A10, SLC43A3, SLC5A3, SLIT3, SMAD7, SMAP1, SMARCA2, SMARCE1, SMCO4, SMOC2, SMPDL3A, SMS, SNAPC5, SNED1, SNRPG, SNTB2, SNX21, SNX3, SNX6, SOCS2, SOCS3, SOD1, SOD3, SOX4, SP100, SPAG7, SPARC, SPG21, SPRY2, SPTBN1, SPTSSA, SPTY2D1, SRM, SRP9, SRPK2, SRPX, SRRM2, SRSF7, SRSF9, SRXN1, SSB, SSBP4, SSR2, SSR4, STARD3NL, STARD7, STEAP4, STIP1, STK24, STMN4, STX12, STX7, STXBP1, SUCLG1, SULF1, SULF2, SULT1E1, SURF4, SVEP1, SVIL, SWT1, TAF10, TAF7, TAGLN2, TALDO1, TAOK3, TAX1BP3, TCEAL8, TCF25, TCF7L2, TCP11L2, TEN1, TF, TGFB1, TGFB2, TGFBI, TGFBR1, TGFBR2, THBS1, THBS2, THBS4, TIMM13, TIMM17A, TIMM8B, TIMP1, TIMP4, TINAGL1, TIPARP, TIPRL, TLE5, TLN1, TM2D1, TM4SF1, TM9SF2, TMBIM1, TMBIM4, TMED10, TMED5, TMED7, TMEM100, TMEM14C, TMEM176A, TMEM176B, TMEM237, TMEM242, TMEM248, TMEM256, TMEM258, TMEM263, TMEM41B, TMEM43, TNFAIP6, TNFRSF12A, TNFRSF1A, TNRC6B, TNXB, TOMM5, TOP1, TOP2B, TOR1AIP2, TOX4, TP53, TP53I13, TPI1, TPM2, TPP2, TPPP3, TPST1, TPT1, TRA2B, TRIB1, TRIM35, TRIOBP, TRPM7, TSC22D1, TSC22D2, TSC22D3, TSHZ1, TSLP, TSN, TSPAN4, TTYH2, TUBA1A, TUBA1B, TUBA1C, TUBB, TUBB2B, TUBB6, TVP23B, TXN, TXNIP, TYMS, U2AF2, UBA52, UBAP1, UBB, UBC, UBE2B, UBE2F, UBE2L3, UBE2L6, UBE2S, UBE2V2, UBXN1, UFM1, UGCG, UQCC3, UQCRB, UQCRQ, UROD, USE1, USO1, UXS1, VAMP7, VAPB, VCAN, VCF1, VIM, VLDLR, VMP1, VPS35, VPS4A, WAPL, WASF2, WDR26, WIPF1, WNK1, WNT5A, WSB1, WWTR1, XBP1, YBX3, YOD1, YTHDF2, ZC3H15, ZCCHC24, ZCRB1, ZDHHC20, ZEB1, ZEB2, ZFAND6, ZFHX3, ZFP36, ZFP36L1, ZFP36L2, ZNF32, ZNHIT1, ZYX
